Paper: PMC5884424 (part 6 of 6)
Gene lists read by software from the paper's tables and supplementary files (Rummagene). Names were converted to human gene symbols, whatever the organism studied; row order is not kept.

Column: NIHMS74384-supplement-Supplementary_table_7.xlsx-deg_LMPP_vs_MEP_up-Unnamed_0
Genes (508): CD34 JMJD1C MFSD6 ZNF423 MFN1 LAT2 AKAP13 B2M HLA-DPA1 LRRFIP1 PTK2B MTUS1 CDKL5 VLDLR STK10 HLA-E SPNS3 GPRIN3 FRMD4B APPL2 ADRB2 CRIM1 CYTIP PLEC SLC38A1 ADA CLEC2D LUC7L3 YPEL5 PLEKHM1 OFD1 TCF4 SMIM3 PRSS2 HES1 LAPTM5 PSPN KIAA0930 ATG16L2 EMP1 ISG20 NINJ1 HLA-DMB MEF2D LSP1 MME RNF220 CD3E CSF3R IRF8 PLAGL2 ARHGAP27 MARCHF6 MEIS1 MPO DYRK1A CASP1 HLA-C DOCK1 FNBP1 BTG1 STYK1 EPPK1 GFOD1 ABCA6 LTB GLIPR1 OGT SELL CRTC2 CLIP3 NCALD LDLRAD2 S100A8 ST3GAL5 ADAM19 DDX17 SAMD3 LAIR2 ZBTB46 SFPQ TOX2 RAB11FIP4 CCDC88B RUNX3 MLLT6 TIMP2 FLT3 NKG7 PIK3C2B TYROBP CDKN1A MN1 SATB1 ADD1 STARD9 CD3D CD52 KLF13 ZBTB4 C19orf38 FHIP2A IRF2BPL DUSP2 SLC25A30 PARP14 IRF1 COBLL1 TK2 CXCR4 RSBN1L KLF2 EBF1 FOSB NHSL2 HOPX ST3GAL1 CDK9 KDM2A RASSF2 WDR91 DENND11 LPIN1 AP4B1 LILRB2 JCHAIN REL ZMIZ1 DENND6B RAB31 TNRC6B FCMR ITGA6 RHPN1 ELK4 ARAP2 SMAP2 CHRDL1 FAM111A MEF2C SCAPER ZNF532 BAHCC1 CYTH1 CARD19 HLA-DMA TOB1 ST3GAL6 TMEM63A TRIM38 JAK3 CACNB4 CD47 DUSP6 GBP4 TSEN34 LUZP1 BCL3 UBE2H PHF11 GBP3 RNF149 SSH2 IL10RA HLA-DRA SCN3A TSSK4 ZYX ADGRE2 TNFRSF1B MILR1 HLA-DRB1 RIT1 CBX4 RBM38 SIPA1 CDH23 LY96 SH3TC1 DDAH2 PDE1A IGF1R INAFM2 MPZL2 PRR5L MYADM ELK3 TSC22D3 REN ETS1 ADAM28 NPTX2 RNASET2 SEPTIN6 MXRA7 SORBS3 RAPGEF1 SDK2 TRPM2 AKNA TTC9 DOCK8 NAGK TMEM200A JUP ZNF493 SLC2A5 ARPC5L SLC2A3 FLNB STX16 SBF2 ITSN2 S100Z PAWR NFKBIA PRKCB OXR1 KLF7 HLA-DPB1 HLA-DOA BHLHE40 RNF11 ZNF683 ABCA13 FAT3 RGL4 SNX9 PTPN14 IL6R LGMN TTC3 TNFSF8 HLX DOCK10 CHRM3 MAP7D1 MYO1G KLF6 DDX60L SECISBP2 PHF12 YBX3 GNA13 PACSIN1 FNBP4 LRCH1 MAP3K8 RETREG1 SLC4A8 CDS2 GFI1 DPYSL3 NRIP1 JUNB ABHD17B ARHGAP32 ISCU SCAMP5 USP36 ATP8B4 RNF103 PDLIM2 ALOX15B WASF2 CFLAR KLF10 PER1 ARID4A PLXND1 TMEM140 TPM4 SORL1 FOSL2 SYK SH2D1A SIAH3 ASXL2 AMPH JDP2 KMT2E CBL IFI6 FBXO48 NEGR1 HBEGF CCDC57 CD22 FMNL1 ARHGAP25 MTMR6 METRNL BCL11A TARBP1 LCK RERE COL24A1 PROM1 LSAMP GSN PRDM2 PLEKHO1 QPRT SLCO3A1 CYTH4 PIK3R5 PPM1B ZNF880 SPINK2 IDS HLF U2AF1L4 SLC8A1 MBOAT7 MYH9 MYO5C OAS1 CRYBG1 PPP2CA ADGRG6 TNFAIP2 ZFP36L2 RBM26 RFLNB TRIM56 PIK3R1 HLA-A CLEC7A TRAF3IP2 AGO3 RNF213 CNTNAP2 PNISR CLDN15 GIMAP1 ID2 SYNJ2BP PIM2 LILRA1 GATA3 ATP2B1 CYFIP2 NIN ERGIC1 SGPL1 ITGAL SLC43A2 TRIM22 ANKRD44 MIDEAS PPP1R18 CACNB2 MSI2 SAT1 IFITM3 PRAM1 MMP28 ODF2L PEAK1 UBE2J1 SLC35E1 GNAS C16orf54 RUNX1 CD44 HOXA3 CYLD TACC1 BAALC PIK3CG HLA-F CEACAM4 IL7R AFF3 MTURN MCTP1 LPP IFI44L CD99 ZBTB18 EZH1 TP53INP1 RSRP1 BTG2 TRPS1 TXNIP TMEM273 IKZF1 PTPRE MAP3K2 PATJ NOTCH3 BCAS4 CSRNP1 MZB1 GAS7 NLRP1 LAIR1 ARL4C LTB4R NUAK2 RCSD1 WASL GBP2 NOTCH1 CSF2RA PPP2R3B RBPMS VPREB1 PRKD2 CALCRL CLNK HLA-DQB1 COL6A3 PDE7A GNG11 SSC4D FOS PFKFB2 PCMTD1 CCR7 NPDC1 CTSS GIMAP2 IQGAP2 EVL ADTRP EZR INSYN2A LPAR6 BAZ2A PTGS2 NKAIN2 MAPK13 PPP1R16B ITM2B VAV3 DNM2 PDE4B HHEX HLA-DQA1 DUSP1 LDLRAD4 ATP10D HCST JUND PBXIP1 BCR SERPINF1 ARHGEF40 MIDN VAMP2 TCF7L2 JAML CYRIA GNAI2 ME3 TUBA4A SDE2 ICOSLG ADGRG5 CDKN2D KAT6A CBX7 SNX10 PIM3 ACY3 VSIR TFPI S100A12 OAS2 SVIL CD74 APOL6 CRAT SH2D3C KCTD9 TSC22D1 PADI4 CSGALNACT1 AREG SETBP1 ADD3 FXYD6 PCDH12 COBL IL3RA ANK3 RXFP1 BCL6 ZFP36 PROB1 LST1 IGF2BP2 MED13L HLA-B CRELD2 PHC3 LDB2 CD48 SNRK MSR1 ITM2C KCNK17 UTRN SPTBN1 RASSF5 RNF125

Column: NIHMS74384-supplement-Supplementary_table_7.xlsx-deg_LMPP_vs_MEP_up-hgnc_id
Genes (509): MFSD6 IRF2BPL NLRP1 SYNJ2BP RUNX3 SNRK RAB31 LILRA1 ARHGAP32 EMP1 NRIP1 TARBP1 NPDC1 CLNK PDE7A GBP2 FAT3 HCST AKAP13 JCHAIN HLA-DQA1 AGO3 CXCR4 CDK9 PIM3 PEAK1 NEGR1 TRIM56 ADD1 ETS1 ME3 SIPA1 CDKL5 ARL4C AP4B1 ADTRP IL3RA MYADM SIAH3 GNAI2 EZH1 PTGS2 PRKD2 SVIL ZMIZ1 IFI6 GIMAP2 PHC3 INAFM2 MYO1G LRRFIP1 PIM2 TRPM2 MED13L DDX60L DUSP2 HLA-A PPP1R18 IQGAP2 ABCA13 MZB1 SPNS3 SLCO3A1 HLA-E CYLD HLA-C BCL11A DDX17 LAT2 KAT6A DOCK8 HES1 ERGIC1 KCTD9 ARAP2 ANKRD44 PATJ FOSB EPPK1 CRAT PROB1 STYK1 ID2 TFPI LY96 PPM1B CFLAR IGF1R MEF2D SLC43A2 ST3GAL5 JDP2 NINJ1 MILR1 ST3GAL6 TRPS1 LAIR1 SETBP1 LPIN1 PARP14 ADGRE2 UBE2H S100Z HLA-DRB1 MEIS1 GATA3 METRNL ARHGAP25 BCL3 CARD19 RCSD1 MAPK13 CD99 WASF2 IDS ISG20 LPAR6 FOS CBL SMAP2 SLC35E1 BAZ2A CBX7 LILRB2 EZR GNA13 STK10 YBX3 CCDC88B SCAPER INSYN2A SNX9 MTMR6 PNISR SAT1 ADGRG5 QPRT SLC38A1 BAALC USP36 PRR5L TMEM140 PIK3CG IRF1 RASSF5 ATP2B1 SSH2 IL7R HLA-DQB1 TSSK4 JUND JAK3 CLEC2D MEF2C PCMTD1 TTC3 SGPL1 TRAF3IP2 MIDEAS CSF3R CEACAM4 GIMAP1 FXYD6 FRMD4B CTSS DPYSL3 RNF11 SBF2 KLF13 PIK3C2B S100A12 MAP3K2 ODF2L PLAGL2 WDR91 LTB ADD3 TIMP2 CRELD2 STX16 CHRM3 LPP CD47 SLC4A8 ALOX15B CLIP3 FBXO48 ISCU RSBN1L TMEM200A CSGALNACT1 CD3D ABCA6 RFLNB NAGK LRCH1 CDKN2D OGT FMNL1 HOPX DUSP1 SPINK2 B2M CD44 ZNF532 FNBP1 EBF1 TNFAIP2 SORL1 PRDM2 STARD9 JUNB FNBP4 DYRK1A TNRC6B SEPTIN6 RSRP1 PRSS2 TYROBP OAS2 BCL6 TMEM63A RHPN1 NCALD TSC22D3 MLLT6 HLF REL PHF12 SNX10 LCK ABHD17B IL6R DDAH2 PCDH12 ARHGEF40 MPZL2 TRIM38 IFITM3 BTG1 KLF10 TOB1 SH2D1A DOCK1 SMIM3 PSPN HLA-F NKAIN2 NFKBIA LAPTM5 UBE2J1 DENND6B FLNB RNF103 KLF6 COL6A3 ELK3 GPRIN3 IGF2BP2 SATB1 LST1 ARID4A RNASET2 CDKN1A HLA-DOA PBXIP1 GBP3 HLA-DMA CD34 BAHCC1 OFD1 CDH23 COBLL1 SYK WASL MARCHF6 IKZF1 ST3GAL1 KLF7 MCTP1 VPREB1 ADA PDE4B LDLRAD2 CBX4 BHLHE40 ACY3 NUAK2 APOL6 ICOSLG PTK2B CSRNP1 ZFP36 PPP2R3B ZBTB18 OXR1 YPEL5 CCR7 C19orf38 MIDN HHEX MMP28 CD3E ASXL2 TCF7L2 CLEC7A GNG11 ITGAL SCN3A ITM2B TSC22D1 PRKCB ATP8B4 SAMD3 BCR PACSIN1 PLEKHM1 TP53INP1 CD48 TXNIP SLC8A1 ITGA6 MAP3K8 RNF149 AREG LGMN NKG7 C16orf54 MTURN BTG2 TTC9 TNFSF8 RUNX1 RIT1 GAS7 TCF4 UTRN ADAM19 PER1 RNF220 CALCRL HBEGF MSI2 FHIP2A ELK4 MN1 TSEN34 LAIR2 PRAM1 PTPN14 GLIPR1 PIK3R5 CACNB4 PIK3R1 CYTH4 CCDC57 CACNB2 DNM2 NPTX2 RNF213 RXFP1 DENND11 JAML LUZP1 CYRIA SH2D3C HLA-B ZNF683 PROM1 SLC25A30 ZNF423 HOXA3 ZBTB4 COL24A1 PDLIM2 IRF8 RASSF2 PLXND1 MTUS1 SLC2A5 TNFRSF1B ITM2C PTPRE JUP CRYBG1 SSC4D PDE1A VAMP2 FLT3 DUSP6 NOTCH1 GSN NHSL2 TK2 REN ARHGAP27 KIAA0930 PLEKHO1 RNF125 ZNF880 ARPC5L PADI4 LUC7L3 RAB11FIP4 EVL IL10RA CD74 FCMR CRIM1 FOSL2 CYTH1 ATP10D PLEC RBM38 KLF2 CSF2RA MAP7D1 SDE2 OAS1 ATG16L2 IFI44L RBPMS SFPQ CNTNAP2 ZNF493 JMJD1C MBOAT7 CHRDL1 AMPH SELL TRIM22 CASP1 GNAS SLC2A3 DOCK10 VLDLR MPO ZFP36L2 NOTCH3 RAPGEF1 PAWR GFI1 KCNK17 VAV3 LDLRAD4 U2AF1L4 HLA-DPA1 MXRA7 PFKFB2 SORBS3 LSP1 S100A8 CLDN15 LDB2 RETREG1 TMEM273 GFOD1 VSIR CYTIP ANK3 BCAS4 RBM26 RERE LSAMP PHF11 FAM111A ADRB2 ITSN2 AKNA CYFIP2 ADAM28 MSR1 APPL2 TUBA4A MME CRTC2 HLA-DMB AFF3 GBP4 LTB4R SECISBP2 PPP1R16B KDM2A ZBTB46 HLX MYH9 CDS2 SPTBN1 SH3TC1 TACC1 ZNF816-ZNF321P MYO5C SDK2 ADGRG6 NIN HLA-DPB1 SERPINF1 COBL PPP2CA MFN1 RGL4 CD22 KMT2E HLA-DRA TOX2 ZYX SCAMP5 CD52 TPM4

Column: NIHMS74384-supplement-Supplementary_table_7.xlsx-deg_LMPP_vs_MEP_up-hgnc_symbol
Genes (506): PTK2B PROB1 SORBS3 PLEC MEIS1 PRDM2 GBP3 TFPI EZH1 HLA-DPB1 SDK2 LRCH1 JDP2 PIK3R1 LPAR6 JUP RCSD1 AMPH ALOX15B HLA-DMB CSRNP1 GNAI2 ZNF816-ZNF321P IL7R STX16 PDE1A CD74 S100A8 TSEN34 ARHGAP27 CEACAM4 SYNJ2BP AKNA RGL4 ZNF880 SELL TNRC6B SPTBN1 SFPQ PACSIN1 STK10 VLDLR S100A12 C16orf54 IRF1 IL10RA CRIM1 EZR PEAK1 FAT3 CD52 SSC4D HES1 ODF2L MED13L NEGR1 PATJ HLA-DRA BCL11A FOSB RXFP1 RASSF5 DPYSL3 MEF2C ICOSLG CDS2 PPP2R3B PDLIM2 TRPM2 CCDC88B DENND11 CYTIP ZFP36L2 HBEGF DDAH2 SLCO3A1 MN1 ITGAL RAPGEF1 ETS1 COL6A3 UTRN ATP8B4 PIK3R5 STARD9 CBX7 NUAK2 PHF11 CYTH4 CFLAR TYROBP MAPK13 FLT3 CDKN1A GFOD1 ARHGAP25 SLC8A1 DOCK1 IL6R CD99 AFF3 LUC7L3 ABHD17B CHRDL1 SCN3A JAML MYH9 ADGRG5 CCR7 C19orf38 RNF103 IFI6 B2M HLA-F SBF2 LSAMP ZFP36 ATP10D LILRB2 MSI2 TRIM38 ADD3 HLA-A NOTCH3 KLF2 GBP4 GBP2 S100Z PTGS2 RSRP1 GPRIN3 IRF8 LST1 TOB1 GIMAP1 BCL6 ZNF683 FLNB KCTD9 ARHGEF40 EPPK1 JUND RIT1 ZBTB4 ADRB2 FAM111A KLF7 PFKFB2 DDX60L BCAS4 ADGRG6 PTPRE TUBA4A PADI4 INSYN2A CD47 LAIR2 PSPN TNFRSF1B SNRK ADA TXNIP RAB31 BAALC RHPN1 ADAM28 GLIPR1 ST3GAL1 USP36 IDS SVIL ZBTB18 VSIR CDKN2D ITM2B SAMD3 RAB11FIP4 NKAIN2 CD44 DUSP2 VAMP2 SERPINF1 ADAM19 MAP3K8 LRRFIP1 SAT1 BCR HLX CCDC57 AKAP13 PBXIP1 ARL4C NRIP1 SLC2A3 CD48 MFSD6 REL SORL1 COBLL1 TSC22D1 CBX4 PLEKHO1 QPRT FNBP4 MLLT6 OGT ANK3 GNA13 ISG20 SH2D1A PPP2CA ITGA6 LPIN1 YBX3 CD3E FBXO48 HLF RNF149 SNX9 HLA-DMA HLA-C METRNL LTB4R SIAH3 HLA-B ZNF493 TARBP1 RFLNB MBOAT7 INAFM2 CRTC2 NLRP1 KCNK17 MYO5C PPP1R16B LPP OAS2 GSN PRAM1 ISCU KDM2A ABCA13 TOX2 WASL ACY3 PIM3 ARID4A RBM38 MILR1 SLC4A8 FOSL2 ME3 IRF2BPL SLC25A30 CSF2RA RUNX1 CD34 FRMD4B NKG7 ERGIC1 HLA-DQA1 NPTX2 RNASET2 EMP1 MAP3K2 ZNF423 PCMTD1 RNF220 PARP14 AREG DYRK1A EBF1 CSF3R PLEKHM1 RASSF2 FNBP1 PRKCB HHEX FOS MXRA7 TIMP2 LCK SH2D3C NHSL2 MPO WDR91 CYRIA KIAA0930 LAPTM5 PTPN14 PRR5L MPZL2 CYFIP2 SPNS3 CDH23 IGF2BP2 PIM2 FCMR PPP1R18 MMP28 DOCK8 CRAT PHF12 FHIP2A GNG11 EVL MTMR6 DOCK10 CHRM3 PIK3C2B RSBN1L ATG16L2 TACC1 CTSS NIN KLF10 LDLRAD2 SPINK2 PAWR TCF7L2 TMEM273 TMEM200A SSH2 VAV3 NCALD SDE2 ASXL2 NFKBIA SNX10 SLC38A1 RNF11 MTUS1 VPREB1 PPM1B HLA-DPA1 CBL TP53INP1 BTG1 BHLHE40 MYO1G ST3GAL5 ABCA6 SECISBP2 MTURN LGMN IGF1R DNM2 SETBP1 ADD1 HLA-DQB1 CYLD TRAF3IP2 ADGRE2 CRELD2 AGO3 CASP1 HOXA3 RETREG1 STYK1 TMEM63A DENND6B PRSS2 MYADM LAT2 ELK4 MZB1 PDE7A HOPX JCHAIN IKZF1 BTG2 TNFSF8 NOTCH1 TTC9 HCST TRIM56 KLF13 IL3RA HLA-E TK2 ELK3 CDKL5 DDX17 KLF6 PHC3 CSGALNACT1 GATA3 PCDH12 PER1 NPDC1 NINJ1 APOL6 SYK LTB UBE2H UBE2J1 CLEC7A SLC43A2 IQGAP2 CD3D LDB2 DUSP6 BAHCC1 SIPA1 CNTNAP2 GAS7 ANKRD44 COBL CLNK TRIM22 PROM1 SATB1 ID2 ZMIZ1 PLXND1 CALCRL MIDEAS TSSK4 MAP7D1 MFN1 LILRA1 APPL2 RUNX3 FXYD6 ITM2C JUNB ITSN2 YPEL5 SLC35E1 LY96 SH3TC1 ZBTB46 RBM26 HLA-DRB1 AP4B1 LAIR1 TCF4 CXCR4 CLEC2D IFI44L IFITM3 RBPMS MSR1 SLC2A5 TRPS1 U2AF1L4 HLA-DOA GIMAP2 KAT6A CDK9 TNFAIP2 PIK3CG JMJD1C MCTP1 RERE ARHGAP32 REN FMNL1 MIDN ATP2B1 JAK3 ST3GAL6 COL24A1 BCL3 PLAGL2 PRKD2 CLDN15 MEF2D GNAS CACNB4 SCAMP5 CD22 TMEM140 CACNB2 LSP1 WASF2 DUSP1 KMT2E PNISR RNF213 ZNF532 OXR1 OAS1 TTC3 TSC22D3 SCAPER ZYX GFI1 NAGK ARPC5L LUZP1 SMIM3 SMAP2 MME CARD19 CYTH1 CLIP3 SGPL1 OFD1 RNF125 TPM4 BAZ2A ADTRP PDE4B ARAP2 LDLRAD4
